Paper: PMC6960702
Source: Rummagene, which extracts columns of genes from supplementary tables. Genes are given as human symbols even where the study used another organism, and not in the table's order.

Column: sensors-19-05506.nxml--Case
Caption: The more conservative Bonferroni test produces the adjusted p-values presented in **Table 7**  Adjusted p–values Bonferroni procedure for α=0.05/27 (scenario 1)—best case C17C3C2C1C6C8C5C4C9C7C21C12C11C20C27C10C13C14C15C16C18C19C22C23C24C25C26
Genes (14): BBS9 C12orf57 C2 C3 C4A C5 C6 C7 C9 NUCLEOLIN PLAC8 POLR3H SUPT20H TBL1XR1
